Paper: PMC12131485
Source: Rummagene, which extracts columns of genes from supplementary tables. Genes are given as human symbols even where the study used another organism, and not in the table's order.

Column: 12944_2025_2597_MOESM1_ESM.txt--G
Genes (859): CYP11A1, FH, OXCT2, CYP27A1, CERT1, DGKZ, SUCLA2, PNPLA5, HEXA, ABHD3, ACAD10, DPEP2, ALAD, ACSL5, INPP5K, AGPAT5, DECR1, PPP1CC, HCCS, ADSL, ACACB, MED14, NCOR2, ACOT13, ALOX12B, AKR1C4, MMUT, ACAA1, TIPE1, SMPD3, TDO2, CGA, PLAAT5, PPARGC1B, AGPAT1, ALDH3A1, HMGCS2, FABP2, HACD2, PLA2R1, PIP5K1A, HSD17B13, CPT1A, LIPE, SLC44A4, TIAM2, GPAT3, FMO1, PLA2G12A, PNPLA2, ACP6, TRIB3, JMJD7-PLA2G4B, PLIN1, PTGS2, CHAT, PIK3CB, LDHA, GC, ENPP6, HMGCR, PDHB, BDH1, CARM1, GPAM, ACHE, PIP4K2A, DECR2, THEM4, HACD1, CYP2C19, PI4KB, FHL2, LCAT, TPTE, GGT1, UBE2I, SLC44A1, SCD5, NEU3, DGAT2L6, INPP5F, PRKACA, D2HGDH, MDH1, PLD2, ALAS1, MED22, CYP17A1, HEXB, PIKFYVE, CBR1, VNN1, SULT2A1, UBE2L6, RETSAT, PIP4K2C, CERS4, SPTLC2, HACD3, CYP4A11, ECHS1, ALOX5, AOC3, ACBD5, SACM1L, NDUFAB1, ECI1, SQLE, CRLS1, NR1H4, PPM1L, ALOX15, RXRA, FAAH, MCAT, PNPLA3, ABCC1, ALDH3B2, MED19, CAV1, AGT, MSMO1, ACOX1, ELOVL1, DGKD, PLAAT3, HIBCH, CRYZ, ALOXE3, GRHL1, PLD3, AGPAT2, ALOX12, FDX1, CDS2, IDH3B, PTGES2, DBI, ACSM3, AACS, SMPD1, DDHD1, GDPD3, IDH1, TSPO, GNPAT, ACOT6, HSD17B4, PIK3C2G, LDLRAP1, SLC22A5, CYP3A4, HSD11B2, RAB5A, PLA1A, ARV1, SCP2, LIPI, BLVRA, ARNT2, ETNK1, APOA5, AKR1D1, HSD17B3, HSP90AA1, PLA2G3, PRKAG2, SC5D, LRP2, ACSBG1, HSD3B1, ADIPOR2, PGS1, BMPR1B, SEC24A, FDPS, FABP3, MED24, CERS1, PEX11A, NFYA, CPNE3, HADHB, GABARAPL1, SLC51B, PISD, LPIN3, ACOT7, PLA2G4B, PTPN13, ACSBG2, MBTPS1, HSD3B7, CCNC, MTMR8, AKR1C2, FABP1, ESRRA, PLA2G2F, CYP4F11, MFSD2A, HDAC3, CYP2C9, MTF1, HSD17B14, CYP1B1, ACSL4, PON3, LTA4H, PLD1, ACAD11, GPAT4, PTPMT1, MIGA2, CPNE6, DGKE, IDI2, ACADM, ACOXL, PLEKHA5, MBOAT1, NUDT19, PLA2G4C, ABCB11, ELOVL7, ERP29, ACOX3, ACER2, SUMO2, PIK3C2B, ACADL, ARSL, MIGA1, NSDHL, PLAAT2, LPCAT3, AWAT1, AKR1C1, HSD17B10, ACOT8, REEP6, CHKA, HPGD, SUCLG1, CYP4F22, NR1D1, ASAH2, ARSH, CYP51A1, CA2, HADH, PPARG, IDH3G, GK, ENPP7, ALDH3A2, PIP4P1, ACSL1, FABP12, DHCR24, OSBPL8, VAPA, NRF1, CERS6, BMX, PLA2G4F, NCAPH2, PIP5K1C, MOGAT1, PRKD1, AHR, LPGAT1, CYP2U1, UGT1A9, OLAH, ETNK2, SDHD, PTEN, SIN3A, ACAA2, PLEKHA4, PLA2G15, SLCO1B3, PLEKHA2, CDIPT, SBF2, PLA2G10, MTMR7, RAP1GDS1, CDS1, POMC, ACSL6, CYP2E1, PIAS4, MED13L, CDK19, LGMN, GPD1, SREBF1, ELOVL4, LPCAT2, CA4, CPT2, LIPH, CYP2J2, HSD17B1, RGL1, ALDH3B1, MED30, VDR, MED20, MED13, PLEKHA8, GLIPR1, DHRS7B, AGK, PPP1CA, TSPOAP1, DGAT1, TECRL, ABCD1, KDSR, HMGCS1, LBR, AGPAT3, ASAH1, NFYB, STARD3NL, INSIG2, MED4, SRD5A2, SCD, PRKAA2, GBA2, TIPE3, SLC27A3, FABP5, ABHD4, FAM120B, MGLL, STARD3, GM2A, INSIG1, MTMR12, IL4I1, PLPP2, LPIN1, ACSS1, PDHA1, PLPP6, NEU2, PPT1, ACSL3, ARSI, BCKDHB, TBXAS1, AKR1B1, HACD4, NEU1, THEM5, PON2, RUFY1, TP53INP2, SLCO1B1, GLA, ACSF3, MAOA, AQP7, CSNK2A2, BMAL1, ACADVL, CIDEA, BAAT, CYP21A2, ABCC3, CYP7A1, ALPI, MTMR10, MCEE, OSBPL10, MBOAT7, ALDOA, SMS, ARSA, GPX2, CEL, ACAT2, MED31, GRHPR, EHHADH, MED21, SPTSSA, PITPNM1, CERK, DPEP1, RXRB, GDPD5, PRKD3, FASN, PLEKHA1, GPD1L, MED26, ALB, HMGCL, PPT2, ACOX2, MTMR6, ACACA, PTPRG, MED18, APEX1, RAB4A, MTM1, PNPLA8, SLC27A1, CUBN, ARSG, ETNPPL, SIN3B, PON1, MID1IP1, AMACR, CPT1B, INPPL1, MED25, OSBPL9, CH25H, PIK3C3, CYP24A1, SYNJ1, PTGR2, ACER3, TBL1X, MORC2, ARF3, CYP4F8, ACSS3, SELENOI, MAPKAPK2, PI4KA, ACADS, ABCA1, PTGS1, PRKACG, GGPS1, FADS1, PI4K2A, DHCR7, GSTZ1, GLB1L, SAR1B, PNPLA4, DPEP3, ADH7, MTMR3, SCAP, OSBPL2, CYP46A1, SGMS2, ESYT2, NFYC, PTGES3, ACSM6, SGMS1, FABP6, MTMR4, CROT, NUDT7, SUMF1, FAR2, CERS3, ACOT9, CPOX, PIK3R2, ACOT4, PPARGC1A, PIP5K1B, SPTSSB, TNFAIP8, SGPL1, FA2H, UGT8, ELOVL2, PLEKHA6, SDHC, VAPB, THRSP, TM7SF2, STARD5, SEC23A, ARSK, TIPE2, MED17, ALOX5AP, SLCO1A2, TMEM86B, ACOT1, HSD17B7, HPGDS, PHYH, CYP4F3, HELZ2, OCRL, ENO3, CHD9, DGAT2, SYNJ2, BCHE, NR1H2, SLC25A17, PLIN2, SLC44A3, MECR, TAFAZZIN, ACBD7, STARD7, NTHL1, VAC14, GDE1, ACO2, MTMR2, RORA, GBA1, PLA2G2C, CBR3, PLD6, DGKQ, FITM2, HILPDA, ACOT12, ACOT2, PTDSS1, DLST, AKR1B15, RAB14, SLC10A1, CDK8, LGALS1, HSDL2, PCCB, PHOSPHO1, MED15, PLA2G2D, NCOA6, FABP7, ACLY, PLB1, TNFRSF21, ELOVL6, HSD11B1, AGMO, INPP5D, PCYT2, MED6, HSPH1, DGKB, HMGCLL1, CA6, PRKD2, OSBP, CYP8B1, NPAS2, S100A10, NCOR1, PMVK, CPNE1, PTGIS, ADPRM, MED27, HTD2, SPTLC1, CYP39A1, SLC27A5, SUMF2, DGKH, UGDH, PTDSS2, PIP4K2B, SRD5A3, TGS1, PIK3R6, HADHA, PLPP1, SLC44A2, GAPDHS, PIK3CG, PIK3R3, PIK3CA, CIDEC, PIK3R5, ALDH1A1, PEMT, GSTM4, TECR, PPARD, SMPD4, NEU4, PCYT1A, GK2, HAO2, SAMD8, CSNK2B, AWAT2, MVK, PSAP, FDX2, YWHAH, HSD17B8, PLA2G4E, CD1D, GLB1, GPX4, PLA2G1B, MED11, ABHD5, ETFDH, PRDX6, PNPLA6, ARSB, TPTE2, MTMR9, PECR, CYP11B1, ARSF, CSNK2A1, PLA2G2E, SEC24C, GALC, LHB, PCTP, INPP5E, HACL1, HSD17B2, SLC10A2, CYP4F2, ELOVL3, APOA2, ARSD, SGPP2, EBP, UGCG, ACBD6, SRD5A1, MED28, SLC51A, AGPS, PLPP3, DLD, PRKACB, ENO2, SMARCD3, SLC44A5, MED8, MED12, ALOX15B, SGPP1, STS, MED16, SEC24D, TXNRD1, MED9, KMT5A, PLA2G12B, PLA2G4D, MMAA, PCYT1B, INMT, GPX1, DEGS2, MED10, FABP4, SEC24B, PIK3R4, PI4K2B, NCOA2, SPNS2, LPCAT4, PPP1CB, METAP1, LSS, PLEKHA3, MDH2, PCCA, ECH1, MLYCD, MIF, GPCPD1, ACER1, GGT5, LYPLA1, ACOT11, PLBD1, ESYT1, BDH2, MTMR14, LPIN2, CYP27B1, CERS5, INPP4A, NBN, SREBF2, ORMDL3, GK3, EPHX1, MED23, AUH, RDH16, MVD, PLA2G5, TBL1XR1, SERPINA6, FIG4, CREBBP, PITPNM2, MED7, CYP2D6, IDI1, NR1H3, B4GALNT1, FAR1, OSBPL6, CERS2, OSBPL5, CYP2C8, GLUL, CYP1A1, PITPNB, NCOA1, MOGAT2, CYP2R1, GPS2, ANGPTL4, CPNE7, PRKAB2, MBTPS2, SUCLG2, MIX23, ALDH9A1, GPD2, LCLAT1, MTMR1, CYP1A2, SLC25A1, ME1, MBOAT2, UROS, ABCB4, LPCAT1, FDFT1, ORMDL1, ORMDL2, PTGDS, DGKI, CLOCK, ACBD4, PSME1, CYP19A1, BPHL, SLC25A20, SPTLC3, PTS, PTGR1, PRXL2B, DEGS1, PLA2G2A, ELOVL5, OSBPL3, SLC27A2, INPP4B, AKR1C3, CHPT1, STARD10, CYP4A22, GDPD1, INPP5J, ARF1, PTGES, CEPT1, GAD2, LTC4S, CYP7B1, STAR, H2AZ1, RAN, SPHK1, CD36, ECI2, GLTP, PIK3C2A, FITM1, LYPLA2, HSD17B11, ACAT1, SDHA, KPNB1, ESYT3, STARD4, CBR4, HSD3B2, THRAP3, CTSA, OSBPL7, DGKA, CYP4B1, PPARA, FABP9, FDXR, STARD6, SMPD2, SP1, FAAH2, EP300, RDH11, CHKB, SERINC1, PLD4, PIK3R1, AADAT, AGPAT4, PLA2G4A, OSTC, GCDH, PLAAT4, MOGAT3, MED1, CSNK1G2, PITPNM3, OXCT1, EPHX2, DGKG, B3GALNT1, CPTP, SBF1, APOA1, OSBPL1A, DDHD2, ANKRD1, PNPLA7, UROD, G0S2, ACSF2, NCOA3, ARSJ, PLAAT1, ADH1C, FADS2, ODC1, GPAT2, PIK3CD, PCBD1, MED29, HSD17B12, PLA2G6, SPHK2, CYP11B2, CRAT, ARNT, PLIN3
